Paper: PMC12446996 (part 1 of 3)
Gene lists read by software from the paper's tables and supplementary files (Rummagene). Names were converted to human gene symbols, whatever the organism studied; row order is not kept.

Column: PHY2-13-e70571-s003.xlsx-A-Table_S2_Transcripts_underlying_the_different_modules
Genes (992): ATP6V1F, HSPA8, PTPRF, UNC5B, CPEB4, ADTRP, ARPC1A, ZNF493, GABARAPL2, ATP2C1, ANKRD22, AHDC1, SMAP1, PBX1, GLO1, TSPAN17, RETREG1, EEF2, SPNS2, HSD3B1, TMEM147, ATL2, GTF3C1, FOXC1, ABHD12, DGAT2, ARHGEF5, H2AC6, SRD5A3, HSPE1, ADIPOR1, MLF2, ACOX3, ACSL1, ATP5PB, RAB5A, PGD, C2CD2, RIOK3, HADH, PMM1, SELENOS, ERGIC3, ADGRG1, ALDH3B2, EFNA3, KIFC3, PLIN4, FKBP1A, CCDC85C, IZUMO4, EFNB1, DHRS3, IRAK1, H1-0, PDHA1, SLC66A1, SORL1, AFDN, BCAP31, BCKDK, USP38, GRHL1, ESRP1, AGPAT3, SERF2, ABHD17B, CTNNBIP1, ZDHHC5, AADACL3, KLHDC8B, AGPAT1, SSU72, TRPV3, SMPDL3A, MOCS1, SEPTIN5, ACP5, LAMTOR1, INPP4B, ASS1, DDT, PSMB4, SLC25A39, MAB21L4, MFSD6, PFN1, ACSF2, SLC19A2, CLN8, HSD11B1, RABGEF1, ZMYND8, LRG1, ABHD5, ZNF431, SPSB3, USP6NL, FADS2, RANBP9, LSS, MEA1, TARS1, MIGA2, UBE2R2, BLVRB, TOLLIP, ABHD17C, WNK2, SMS, SRPK1, ADGRB1, REEP4, ILRUN, NADSYN1, SYT7, LAMP1, RTN4, CLTB, VAT1, PGRMC2, ORMDL2, HINT1, CLPX, MROH6, MCUR1, ERG28, PRELID3B, RAF1, ACSBG1, ZNF750, TXNL4A, PPARG, HM13, FURIN, ALDH2, EIF1AD, TMEM265, ERCC1, G6PD, PSMA2, NUDT8, SGPL1, PSMC4, NDUFC2, SH3BGRL2, COQ4, MICAL2, PLEKHG6, NEDD8, KLK8, ZNF714, SLC67A1, CD24, PACRG, TOMM5, PSMD7, ABHD14B, GSE1, SPINT2, PTPRE, GATM, ECH1, SCD, SELENOK, NAA20, TUFM, ENTPD1, MOSPD1, COX6A1, FOSL2, CYB5A, POLR2L, SPIRE1, DNAJC5, NUTF2, MECR, PER3, PXMP4, SH3BP2, CLDN1, ATP6V0A1, KIAA0930, SECISBP2L, TMEM59, KLK6, SNX13, ESRP2, PSMA3, TMEM41A, MOGAT1, NDUFAB1, CASK, RGP1, PSMA5, NAPA, ANGPTL4, SLC5A6, MYLK, ANAPC16, ACSL5, CPA4, TMEM79, TOX4, YPEL3, HYCC1, IP6K2, PMVK, CREG1, THRSP, ELOVL5, CAMLG, HSPD1, KAT2B, PSMC3, PRDM1, HINT3, DAPK2, BLTP2, ACLY, SERTAD1, SLC25A43, NHSL3, ADGRL3, KLK5, ITPKC, RASAL1, SURF4, FAR2, RTRAF, BSG, LPIN1, TM9SF3, SLC31A1, ATP5MF, CCNG1, CYP2R1, SDR16C5, KIAA0513, XKRX, YPEL5, MGLL, ATP9B, PLEKHH1, DDR1, NDUFC1, PEDS1, RAB40C, PITX1, PGP, SVIP, RAB27B, ABHD6, APTX, GLRX, PANK1, POR, PCYT2, GPSM1, ACTR3C, SEC14L4, GLRX2, PGAP3, ATP5PD, ATP6V1B2, PSMD4, ETFRF1, C1orf122, HMGCS2, PRSS8, MNMIP1, TIMM8B, GABRE, LRRFIP2, RAB18, TBC1D20, TEX264, GLRX5, SERINC2, WWC1, ULK1, LLGL2, ACAA2, BEAN1, TPD52L2, NPAS2, PHAF1, WDR3, GID8, UBE2H, TMEM238, MMAB, INSIG1, RAB5B, PSMB1, BSCL2, IDI1, ARL4C, PPARD, SESN2, NECTIN2, CHI3L2, BDKRB2, CD200, MTPN, EI24, KDSR, SOX9, MAP2K1, HMGA1, FIS1, OPLAH, PNPLA8, HSPA1B, PSMD14, PCMTD1, JMJD1C, ANKH, NSA2, SLC30A1, GBA1, PPP1R13L, SPRR4, NDUFS4, DTX4, ATG13, GPT2, TLCD4, CDA, GAS7, TFRC, CYB5R1, THOC7, ENC1, UCP2, POLR2I, ITFG1, TLCD2, PPM1A, KREMEN1, TMEM41B, CAP2, C3orf52, SC5D, LAMTOR3, HK2, CERS3, PXMP2, SUSD4, RAB27A, EFNB2, COX8A, SREBF2, ABTB2, MTURN, CDS1, UBE2V1, CTTN, SLC7A5, SLC31A2, WSB2, EEIG1, HS3ST6, PNPLA5, ARPC5L, UBE2B, PEX16, GABRA4, GLDC, QSOX1, FA2H, ATG2A, APMAP, ZDHHC13, HILPDA, CMTM4, MROH1, ALDH1L1, MAP2K4, DCXR, MPST, VKORC1L1, TXN2, SLC50A1, CERK, ACADVL, IL17RC, PLEKHA1, DACH1, RDH12, RORA, ACAD8, ARLN, EIF3H, CDC34, TZMP1, HIP1R, ARG1, POLR2K, TM4SF1, ZNF117, HBP1, PTPA, ACAT2, RAB24, FADS1, GCNT4, PPDPF, H2AJ, FABP7, MBOAT2, KLHDC3, RAB38, TSPAN13, ST6GALNAC4, DESI1, NR1H3, DUSP4, FASN, DEFB1, ISOC1, ZBTB7B, GDE1, PGM1, VAMP8, CTSB, CALCOCO1, BDH1, VDAC1, PALMD, VILL, ZNF254, TMEM222, PLAAT3, PFKFB4, CDC50B, ATP6V1D, AQP9, FAXDC2, MOGAT2, COPS9, ZNF43, UBC, FAAH2, ST6GALNAC2, CHMP4B, MPZL3, HOOK2, CITED2, CWH43, YOD1, SLC25A3, UBL3, MAST4, IPPK, HACL1, MGST1, NAMPT, SMDT1, MANF, HSD17B2, IGSF3, ACACB, EPG5, GJB3, TINCR, COPS2, ADIPOR2, SRCIN1, SOAT1, RBM3, PPARA, HSPB8, TMED3, MKNK2, IL13RA1, CLMP, MCCC1, POLD2, RAI14, GAL, PLIN3, SMIM20, SLC45A4, GSDMA, UBB, ATP6V0A4, CHCHD10, UBIAD1, PEX11A, KCNK1, EGR3, ME1, COX5B, ROMO1, PADI4, DGCR2, COX7A2, TMED9, AP2S1, CDYL, ETFA, LGALS3, HEBP2, NTAN1, CACUL1, TMEM33, PHB2, GSK3A, YIPF2, TUBGCP5, BOK, BCKDHB, CEBPA, ETFDH, ENDOD1, FNDC4, NPLOC4, CAST, MMADHC, PLCD3, PDZK1, SDC1, TMEM40, TRIM29, TOM1, AXDND1, HIF1A, FRMD4B, MID1IP1, RORC, GOLGA7, APRT, UBE2QL1, EGR2, APOE, MGAT4B, TLE3, FYB1, USP4, PLK3, TSTD1, SCARB1, PPP4R1, ALDH9A1, SYNGR1, CNOT7, LSM4, ABHD12B, ENPP4, MTCH2, EHD4, PCBD1, KCMF1, WIPI2, NUPR1, TLCD1, SNX29, GTF2IRD1, TMEM164, NHP2, KLK14, CDKN1A, ZFAND6, PLA2G4B, HSD17B14, ELOVL3, TMEM134, DOP1B, SULT2B1, MUC1, GALNT11, CYP4F22, TAX1BP1, GPR87, PAWR, KYAT3, SNX3, MPC2, CASZ1, CRYBG2, HTATIP2, MMD, SORT1, TMEM54, SLC2A4RG, ATG9B, FBP1, SSNA1, PLA2R1, SEC14L3, DUOX1, AGPAT2, COX4I1, SLC35F5, ELOVL6, NDUFAF2, NDFIP2, NEBL, PECR, TTC3, PGRMC1, RER1, P2RY4, BCL2L1, SMIM43, AKTIP, ACOX1, DNAJA1, NOP10, PAQR3, COX14, SH3GLB1, BRI3BP, TTC38, PSMB2, SLC25A11, SMPD3, VCP, LGR4, SLC46A2, SLC22A31, TIMP4, SEC14L6, DHRS11, COX7B, ZNF675, MTA3, STRAP, PATJ, ELOVL4, MANSC1, CCDC47, ACER1, AWAT1, CST6, PSAPL1, NCOA1, AADACL4, MED8, DUSP16, TM7SF2, CBX4, RANGAP1, WEE1, MREG, ATP6V0B, ERV3-1, RBM47, SGK2, CDV3, AACS, UCHL1, SEC11A, CYFIP2, TMEM9B, PPIF, SUMO1, DNAJB2, EMP2, NMRK1, PABPC1, TMED2, NACC1, FOXO3, PANK3, ECI1, SLC25A35, NDUFB9, TMEM184A, SCP2, RAB1A, ACSM6, ITM2B, MVD, BCR, CACNB3, TALDO1, ATP5MC3, TEX2, PAIP2, GADD45A, MOB2, CLSTN3, PDZD2, PSMD8, PSMB5, CERS4, PARD6B, YY1, MIEN1, PNPLA2, LPCAT3, SAMM50, PELI1, MYO6, GGT6, PTK6, TGM5, GJB4, CCSER2, TPD52L1, ATP5MC2, COX6C, DHCR24, FPGS, PCBP2, UQCRB, PADI1, RAB5IF, SRSF8, SYTL1, GHITM, CPTP, FABP5, APOC1, TSKU, WASL, FAM3C, CYP4F2, HACD2, MYL12B, TJP1, DNAJB6, RNF11, PSMB7, SQLE, NXPH4, IDH2, PGAM1, ACSL3, SLC15A1, BCAP29, DEDD2, OTUB2, IL34, CHCHD1, GOLGA4, PPP1CB, PEBP1, FAM120AOS, TMED5, ANKDD1A, EEF1B2, CD36, GPD1, ADAM15, RNASEK, SMAD2, DENND2D, SLAIN2, TMBIM6, CNDP2, SEPTIN11, BCAT2, EFCAB14, DHRS9, ECHDC2, USP3, CCNC, MPC1, DEGS2, FDPS, MOSPD2, FAM219B, TIMM13, TOMM6, FDFT1, CYP51A1, ATP5F1E, NSG1, IFRD1, UCHL3, ALDH3A2, GRB7, GPR157, ATP6AP2, SLC30A9, CDK7, CRAT, TMEM91, ZNF410, HMGCR, HMOX1, C1orf116, ACSS2, RBM24, MGAT1, CTSV, CMIP, CHP1, RBM8A, TCP1, SACK1H, ITGA7, CCDC91, CSTB, SLC25A1, VIPR1, TSPAN33, PSMD11, LTAP1, FEM1B, OSBPL2, CLIP1, PCTP, UQCRQ, ZDHHC9, LETM1, ETV7, ZNF510, PPP1R14C, TENT4A, REEP3, PLA2G12A, LY6G6C, TSG101, OAZ1, ECHDC1, HADHA, LSM6, FRMD8, MFSD12, CMPK1, NIPAL4, RAP1A, TTC39B, UBE2K, HECTD1, PCDH1, PLA2G4D, PFKFB3, MUCL1, FAM167A, UBE4B, UBQLN1, C1orf210, GFRA1, TMEM97, TFG, SOX7, NENF, PLIN2, ENDOU, ARHGEF35, SUCLG1, LRP10, PSMA7, HSP90AB1, EBNA1BP2, SDCBP2, NDUFS6, PINK1, GPT, PYURF, ACO1, DNASE1L2, RNF170, STK40, GJB5, RASGEF1B, UQCR11, MFN1, ELOVL1, SCNN1A, ENTPD2, MIF, PSMD3, ERMP1, FXYD3, ATP5F1A, PADI3, KIAA0232, UQCC5, TDP2, PET100, NDUFS8, COMT, UBXN6, CCSAP, OSTF1, NPC1, MMP24OS, NRBF2, GPAM, HRAS, UBL5, EBP, HMG20B, ADGRL2, ANO10, PSMA4, IRX6, NDUFB2, DDHD1, BNIP3L, CYCS, CHCHD2, HOMER2, MICOS10, PSMB6, NCKAP1, MSMO1, COX7C, ATP5MG, SEL1L3, MAPK13, WDR26, ATP5ME, PDCD6IP, CYP4F8, ACSM3, NSDHL, TMEM125, PNLIPRP3, ZFAND5, AWAT2, MAP7, NOP16, TCP11L2, TKT, PIEZO1, ADRM1, FITM2, EIF3A, PLCXD1, BOLA3, MVK, ACP7, CMTM8, TOB1, RACK1, ACACA, TANK, SEM1, RDH11, RND3, ACAA1, PILRB, CCDC186, TRAPPC5, FBXO9, EIF4EBP2, STX17, CHMP4C, MTMR4, RNF167, SPTLC3, VPS13A, DDIT4, TMEM45A, SHB, RMND5A, NET1, C19orf53, DPP9, KRT79, PKLR, CPEB2, ACAD9, DHCR7, CHI3L1, EMC4, CLPTM1, SRD5A1, FARP2, BLOC1S2, UNG, ZBTB43, CDH1, ATP5F1B, REEP6, ZBTB44, TMEM106B, MSRB1, PRXL2A, ATP5PF, VDAC2, RRAGA, PNPLA3, GPX4, MARCHF3, KIFC2, FAM174C, PLIN5, TRMT44, TMPRSS11E, CIDEA, LY6E, COX5A, NDUFS5, POLD4

Column: PHY2-13-e70571-s003.xlsx-A-Unnamed_2
Genes (993): CALCOCO1, INSIG1, WASL, MGST1, SLC15A1, ZDHHC9, ATG13, TRAPPC5, PER3, TSTD1, RNF170, BCAP29, EIF1AD, ZBTB43, NET1, TMEM59, PMM1, RAP1A, MECR, YIPF2, ELOVL3, GABRE, ATP5PF, PLEKHH1, FAM120AOS, PPP1R14C, IL17RC, CITED2, CCDC47, MMP24OS, CWH43, ENPP4, BNIP3L, FOSL2, THRSP, RAF1, CLSTN3, CAP2, MREG, SLC30A1, NSDHL, SLC25A35, RASAL1, PTPRE, EGR3, GJB4, TOM1, ECHDC1, NPC1, MIGA2, PEBP1, SLC2A4RG, KCMF1, P2RY4, MAB21L4, YPEL5, HSD17B14, GPD1, ZBTB7B, ACADVL, INPP4B, JMJD1C, ARHGEF35, PRELID3B, ENDOU, ERV3-1, ULK1, HSD11B1, UBL3, ZFAND6, RIOK3, TMEM106B, TALDO1, HILPDA, EEIG1, KLK8, SELENOK, NOP10, ACSS2, PSMA3, ENDOD1, PPDPF, ACSBG1, DTX4, RAB38, EHD4, PLA2G4B, CCSAP, DHRS3, ASS1, NDUFB9, EMC4, SEPTIN11, ESRP1, ZNF750, RTN4, GLRX5, HIP1R, TMEM238, RAB40C, PCBD1, SREBF2, PSMC3, ANKDD1A, SRCIN1, ENC1, ECH1, NMRK1, BCAP31, VIPR1, RBM8A, ABHD12, CNOT7, SEPTIN5, PSMD3, PTK6, MTMR4, SLC19A2, MVD, PCTP, ATP6AP2, STRAP, LY6G6C, RAB24, PNPLA5, SRD5A3, SYNGR1, FRMD4B, GTF3C1, ITPKC, PPP4R1, FASN, UBE2R2, ACAT2, IDH2, RMND5A, GRB7, GCNT4, VILL, VDAC2, TGM5, G6PD, LAMTOR1, RACK1, EEF2, PDHA1, SAMM50, UBIAD1, CRAT, PGAM1, PANK3, ABHD17B, ZNF510, MLF2, ATP5F1E, CYFIP2, ANKH, PGRMC2, NOP16, SPSB3, CMPK1, TSPAN13, ATP5MF, ARL4C, MAP2K1, MCCC1, TXNL4A, IDI1, GPX4, PSMD7, TMEM184A, HACL1, AHDC1, KLK5, PGD, ENTPD2, TOB1, REEP3, WNK2, RER1, UBB, IRAK1, PXMP4, SDCBP2, FOXC1, SH3GLB1, GBA1, RORA, NAMPT, PET100, TBC1D20, SMDT1, RAI14, EPG5, COX7A2, CD24, PLIN2, WSB2, LAMTOR3, SPRR4, AWAT1, ATP5ME, PINK1, ELOVL5, SECISBP2L, EFNA3, KCNK1, KRT79, LAMP1, TUBGCP5, FKBP1A, FNDC4, ATP2C1, SPTLC3, REEP4, AFDN, MANF, BDH1, UCHL1, NHSL3, POLR2I, FBP1, NR1H3, PGP, RAB27B, SSU72, TMEM97, DDR1, RAB18, PAWR, APTX, PEX11A, LSS, NDUFC1, LRP10, GPR157, MFSD12, RBM3, USP4, ACP7, PEDS1, CAST, PLCD3, NDUFS8, RAB27A, CDC50B, PNPLA8, FIS1, THOC7, TFG, TMEM54, BOK, PILRB, ARG1, TMEM33, SUMO1, GABRA4, C1orf116, OPLAH, GSK3A, ACAD9, AKTIP, SURF4, GDE1, UCP2, DNAJA1, TMEM41A, SEM1, SNX13, ATP6V1F, SLC25A43, ERMP1, UNG, H1-0, MYL12B, SOX7, HMG20B, PPP1R13L, COX7C, CPEB4, ANAPC16, TOMM5, ERGIC3, DAPK2, CERS3, ADGRG1, CYP4F8, HSPA8, WEE1, TMEM41B, COX5B, ALDH9A1, TXN2, SH3BP2, HMOX1, NEDD8, SLC7A5, GRHL1, SEC14L4, ORMDL2, DESI1, SEC14L3, PANK1, USP38, LGR4, PTPRF, ME1, MUC1, SLC25A3, GADD45A, RDH11, ZNF117, RBM47, ACTR3C, FPGS, TSPAN33, NECTIN2, FAR2, ACSL3, MAPK13, ISOC1, GLDC, EIF3H, ATL2, ZNF714, OSTF1, RTRAF, SMAD2, UBQLN1, DNAJB6, ITM2B, NRBF2, TM9SF3, PAIP2, SRD5A1, ABHD17C, AWAT2, BOLA3, BCR, QSOX1, SMIM43, SACK1H, IPPK, ILRUN, TMED9, MIF, DOP1B, HINT3, CHP1, SDR16C5, HMGCS2, H2AJ, GOLGA4, POLD2, SLC25A39, GPAM, EI24, MAP2K4, HIF1A, POR, APOE, MAST4, ATP5MC3, PRDM1, CLIP1, GPSM1, VAMP8, ZNF410, AACS, ABHD5, MOGAT1, CLMP, PNLIPRP3, VDAC1, PATJ, TMEM134, YPEL3, MYO6, TRIM29, ZFAND5, WDR26, LSM4, COMT, HSPB8, SORL1, ETFRF1, FURIN, DEDD2, CCDC91, DENND2D, FADS1, SUCLG1, ACAD8, SVIP, SC5D, AGPAT1, ENTPD1, AQP9, DHRS11, SYTL1, PLA2G4D, GABARAPL2, PSMA7, MTURN, EFNB1, FABP5, BSG, PLIN4, RAB1A, HADH, ZNF431, KLK6, ATP5MG, HMGCR, PSMB2, RORC, PSMB5, FAAH2, TSPAN17, DGAT2, POLR2K, CYP51A1, KIFC3, GATM, MSRB1, CMIP, HK2, TLCD2, MAP7, MSMO1, MMD, TIMM13, GJB3, COPS9, EBNA1BP2, OSBPL2, DUSP16, CLTB, EIF4EBP2, TOX4, HM13, GJB5, CCSER2, KDSR, CTNNBIP1, ITFG1, WWC1, ARHGEF5, TSKU, RETREG1, PLK3, PNPLA2, MPST, PSMB4, CCNG1, HSD17B2, BSCL2, PALMD, TRMT44, BCKDHB, DDHD1, HSP90AB1, ARLN, FAM174C, GID8, BRI3BP, SLC22A31, KIAA0930, LRRFIP2, MID1IP1, LY6E, PSMD14, ZDHHC5, TTC39B, ETFDH, PPARA, PDZK1, CMTM8, TMEM147, GOLGA7, NENF, GSDMA, SMPDL3A, CPA4, DUSP4, MROH6, CD36, TJP1, GALNT11, USP3, SLC35F5, SDC1, SEC14L6, MOSPD1, BLOC1S2, ZNF43, CLN8, CACNB3, SMS, HSPE1, PDCD6IP, GLRX2, FABP7, BLVRB, FAM3C, CLDN1, PEX16, UBE2QL1, SLAIN2, UQCC5, FADS2, PSMA2, ZBTB44, TMEM9B, SQLE, OTUB2, UBXN6, NDUFS4, MIEN1, CDH1, CCDC186, GGT6, PRSS8, HRAS, FYB1, PHAF1, SGPL1, IRX6, NDUFAF2, TMEM164, RANGAP1, LRG1, ATP5MC2, BEAN1, KIFC2, APMAP, DNAJB2, CTSV, ACAA1, TLE3, NIPAL4, TOLLIP, CCNC, HBP1, CTTN, PLEKHA1, NXPH4, ID1, TMEM40, DNASE1L2, VCP, CHCHD1, NUDT8, SERF2, NACC1, FAXDC2, ZDHHC13, PXMP2, PARD6B, MEA1, ZMYND8, GAL, DGCR2, UBC, TOMM6, ALDH3B2, PYURF, SEL1L3, RNF167, RABGEF1, CST6, GTF2IRD1, CCDC85C, LLGL2, HINT1, FBXO9, SULT2B1, ECHDC2, TLCD4, FITM2, ACSL5, TMEM91, SNX29, TSG101, PSMB1, TMPRSS11E, HSPD1, MNMIP1, COQ4, PFKFB4, MGAT4B, ALDH3A2, PPM1A, MBOAT2, VPS13A, TCP11L2, MVK, MROH1, FAM167A, NUTF2, DNAJC5, TM4SF1, ACACA, SPINT2, MTPN, ADAM15, PADI1, NUPR1, MMAB, LPCAT3, COX6A1, NTAN1, XKRX, ABTB2, ADGRL2, PKLR, NSA2, MMADHC, ARPC1A, HADHA, TDP2, SESN2, ZNF675, ANGPTL4, HS3ST6, CHMP4C, GLRX, SLC30A9, ST6GALNAC2, ITGA7, ALDH2, NPLOC4, GLO1, PHB2, PMVK, COPS2, DCXR, GPT, YY1, MGLL, COX14, TPD52L1, MED8, MYLK, ACAA2, SCP2, CASK, SLC5A6, MOGAT2, UBE2V1, MOB2, ADIPOR1, ATP6V1B2, TMEM45A, SHB, VKORC1L1, RANBP9, NDFIP2, SH3BGRL2, ATP6V0B, PSMD4, ACOX1, ACSL1, TMEM222, WDR3, ERCC1, SRPK1, EBP, AGPAT3, MOCS1, MFN1, EMP2, RAB5A, POLR2L, PNPLA3, CHI3L1, CAMLG, TIMP4, PCDH1, MPZL3, NDUFC2, GSE1, SOAT1, MFSD6, CPEB2, PPARG, NADSYN1, CBX4, TCP1, UCHL3, UNC5B, RBM24, ACACB, TARS1, ATP6V1D, SLC46A2, CHI3L2, ANKRD22, CEBPA, PAQR3, ZNF254, FARP2, MTCH2, ACLY, KIAA0232, SMIM20, RAB5B, LETM1, WIPI2, LPIN1, BDKRB2, PFN1, ECI1, GHITM, RNASEK, LGALS3, STK40, EIF3A, LSM6, DHCR7, ATP5PB, ATP6V0A1, CDA, HMGA1, GFRA1, CASZ1, TUFM, PIEZO1, COX6C, BCL2L1, CRYBG2, FA2H, ACSM3, DDT, SORT1, ATP9B, C1orf122, SERINC2, ELOVL1, TKT, ADTRP, MGAT1, SERTAD1, PSMD8, TAX1BP1, TMEM265, EFNB2, COX5A, KLK14, CHMP4B, HTATIP2, IGSF3, AGPAT2, MICOS10, POLD4, SSNA1, PLEKHG6, PRXL2A, TTC3, MARCHF3, C2CD2, PSMC4, PITX1, IL34, COX8A, MICAL2, NCKAP1, CDYL, EGR2, PSMA5, AXDND1, PCBP2, PGAP3, CYP4F2, CYB5A, TEX2, UQCRQ, PADI3, SPNS2, DEGS2, DPP9, CYCS, ERG28, TMED3, ELOVL4, CDKN1A, IP6K2, NCOA1, PLIN3, TZMP1, CNDP2, MUCL1, ADGRB1, TENT4A, SLC67A1, UQCR11, FEM1B, DHCR24, SPIRE1, SMAP1, CYP2R1, HYCC1, NPAS2, ANO10, CHCHD10, TANK, SELENOS, PSMA4, ATP5F1B, CERS4, SCARB1, ACER1, TPD52L2, STX17, PPIF, AP2S1, HSD3B1, ETFA, RASGEF1B, MPC2, SCNN1A, CLPTM1, BCAT2, HOOK2, KYAT3, MPC1, ACO1, SLC45A4, ADIPOR2, RGP1, RND3, TLCD1, CYB5R1, ACSM6, HACD2, MOSPD2, TM7SF2, TIMM8B, TRPV3, RNF11, HECTD1, PABPC1, MCUR1, RRAGA, NDUFAB1, UBL5, SLC31A1, CD200, ATG2A, TFRC, MANSC1, COX7B, CYP4F22, SMPD3, ST6GALNAC4, ALDH1L1, PSMD11, CPTP, C3orf52, AADACL3, SLC25A11, BCKDK, PFKFB3, IZUMO4, APRT, NHP2, FXYD3, ZNF493, SNX3, CDC34, CDS1, TMEM125, HOMER2, ETV7, DDIT4, CIDEA, TINCR, SOX9, NEBL, ABHD6, NDUFS6, SUSD4, SLC66A1, KREMEN1, PACRG, PLCXD1, SEC11A, MTA3, PECR, RDH12, MKNK2, PSMB6, FDFT1, UBE2H, CHCHD2, PCMTD1, AADACL4, CREG1, TMBIM6, ACP5, RAB5IF, PSAPL1, NAA20, KLHDC3, YOD1, DUOX1, PDZD2, CLPX, PLAAT3, EFCAB14, APOC1, SRSF8, DACH1, TTC38, SLC31A2, ACOX3, ABHD12B, PGM1, CACUL1, PADI4, UBE2B, PGRMC1, ROMO1, GAS7, PCYT2, SCD, GPT2, FDPS, ATG9B, KLHDC8B, UQCRB, ACSF2, COX4I1, PTPA, NDUFB2, DHRS9, LTAP1, KAT2B, CDV3, VAT1, UBE4B, PSMB7, PELI1, CTSB, PPP1CB, NAPA, TMED2, CERK, TEX264, TMED5, PLIN5, TMEM79, NSG1, CSTB, EEF1B2, USP6NL, UBE2K, PLA2R1, KIAA0513, H2AC6, OAZ1, FOXO3, ESRP2, CDK7, DEFB1, HEBP2, NDUFS5, PPARD, IFRD1, FAM219B, ATP6V0A4, PBX1, ADGRL3, CMTM4, SLC25A1, HSPA1B, SYT7, ATP5F1A, ADRM1, SGK2, REEP6, ABHD14B, BLTP2, PLA2G12A, IL13RA1, ARPC5L, GPR87, FRMD8, C19orf53, ATP5PD, ELOVL6, C1orf210, SLC50A1

Column: PHY2-13-e70571-s003.xlsx-A-Unnamed_3
Genes (982): ZFAND5, GLRX, PXMP4, EPG5, GTF2IRD1, SOX9, PAIP2, SLC2A4RG, ENDOU, CYP51A1, HOOK2, PAQR3, ATP9B, UCHL1, PSMA3, FAM219B, SC5D, LGR4, MTPN, HSD17B2, CCDC85C, AFDN, ENPP4, MCUR1, PCYT2, MSMO1, SLC25A35, HBP1, UBC, NDUFB2, SLC30A9, ACADVL, ELOVL6, RTN4, SGPL1, HSP90AB1, NHP2, PSMD14, MOGAT1, CYP4F22, TMED5, ACSS2, TALDO1, RNF167, SLC66A1, RAF1, EI24, SMPD3, SPTLC3, PSMC4, ERG28, CAP2, UNC5B, GTF3C1, ACER1, RACK1, BCKDHB, AWAT1, GID8, RAB27A, PINK1, RAB5B, ZNF117, NECTIN2, ADGRL2, SERTAD1, NET1, ZFAND6, DACH1, HMGCS2, LAMTOR1, SOAT1, ERMP1, SREBF2, PSAPL1, WSB2, CYB5A, HS3ST6, FBXO9, YIPF2, ACAA1, GPSM1, CCSAP, MTCH2, TIMM8B, MTURN, CRYBG2, CHI3L2, NADSYN1, TPD52L2, PDCD6IP, PARD6B, SLC35F5, SRSF8, PILRB, ACACA, PLA2R1, ERCC1, SLC50A1, TGM5, UBE4B, NOP10, PGD, ACAD8, ATP6V1B2, CLPX, HSD17B14, PLA2G12A, CCNG1, PET100, NIPAL4, TTC38, CLTB, ATP6V1D, PNLIPRP3, MUCL1, MREG, TLCD4, BLOC1S2, HK2, NACC1, CCSER2, APMAP, ESRP2, PPDPF, CHP1, GATM, RNF11, RMND5A, PFN1, ALDH2, CST6, MOGAT2, ZNF510, GSDMA, WDR3, SNX13, TMEM97, PNPLA2, TOMM5, NDUFB9, SRPK1, AGPAT1, CAST, SRD5A3, CMTM4, DGAT2, UBL5, ANGPTL4, EFNB1, ZMYND8, PGAM1, KIAA0232, VKORC1L1, RAB24, POLR2L, EEIG1, IL34, IL17RC, ARL4C, CHMP4C, PDZK1, ORMDL2, GLRX5, UQCC5, SLC25A39, DCXR, PRSS8, TMEM184A, MPST, TSPAN17, TIMM13, PSMC3, RAB40C, CPTP, BCAP31, ACP7, PELI1, SYT7, STK40, LY6E, RAB38, SMIM43, NAMPT, SMAP1, KCNK1, SLC67A1, CASZ1, CD200, DENND2D, ILRUN, EFNB2, PSMB6, POLR2I, TM7SF2, OSBPL2, PCDH1, GJB5, SPINT2, TM4SF1, SPRR4, FA2H, IP6K2, PANK3, EIF1AD, PAWR, AQP9, ATL2, BCAP29, CDC34, ARPC1A, BNIP3L, C1orf116, PPIF, KYAT3, ENDOD1, TMEM164, HINT3, ATG9B, ATP5F1A, USP6NL, HINT1, SH3BP2, TRPV3, GLO1, CLIP1, LTAP1, MCCC1, GDE1, ST6GALNAC4, PACRG, MAP2K4, DHCR24, TCP11L2, SLC15A1, MOB2, YPEL3, CMPK1, SULT2B1, MGAT1, MAP2K1, SLC25A43, PSMD8, FOXC1, ATP6V0B, ACLY, TLE3, VIPR1, NDUFS4, GABRE, DAPK2, TJP1, FYB1, ANO10, ZBTB7B, MYO6, GOLGA7, PPP4R1, NDUFS6, KLHDC3, PADI3, EEF2, PGRMC2, MTMR4, PGRMC1, POLR2K, KIFC2, TOX4, CDV3, ARPC5L, ATG13, PNPLA3, ANAPC16, MFSD12, FBP1, MID1IP1, SLC22A31, SDCBP2, CMTM8, PCBP2, GOLGA4, DNAJC5, ALDH3B2, ACAA2, TENT4A, MED8, TSPAN13, RDH12, TXN2, ALDH3A2, EMP2, EHD4, ERGIC3, SCP2, SLC25A11, SSNA1, MEA1, TUBGCP5, BEAN1, ITM2B, MROH6, CTSV, TMED3, SORT1, DHRS9, ZDHHC13, MANSC1, SCNN1A, C3orf52, GABARAPL2, UBE2V1, WDR26, RBM47, SLAIN2, NPC1, LSS, MKNK2, NUPR1, ENTPD1, IRX6, CTSB, TKT, ACTR3C, MIGA2, FAR2, IZUMO4, ITFG1, MICOS10, GJB3, UQCRB, ST6GALNAC2, PSMB5, TTC3, ABHD17C, REEP4, PLIN2, CEBPA, ABHD12, CHCHD1, HMGA1, TSTD1, CDC50B, AP2S1, ECH1, MIF, RER1, BSG, TANK, FAM167A, FAAH2, COX7A2, ADTRP, COX6C, MECR, MMP24OS, ZNF43, PFKFB4, PNPLA5, ZDHHC5, MIEN1, SVIP, EIF4EBP2, CLSTN3, CAMLG, CDKN1A, SNX3, VPS13A, PEDS1, PANK1, SLC5A6, UBE2R2, MMADHC, TMED2, CD36, HMGCR, PSMA7, FAM120AOS, HEBP2, PDZD2, PSMB2, RASAL1, MPC2, SCARB1, UCHL3, USP38, POLD4, SNX29, UQCR11, PGAP3, DDIT4, DHCR7, BRI3BP, MOSPD2, AACS, POR, MAP7, FRMD8, SEC14L4, NDUFAB1, C1orf210, AXDND1, TBC1D20, RASGEF1B, MROH1, STX17, ESRP1, UBL3, SLC19A2, ACOX1, GSE1, SLC31A1, QSOX1, ECHDC1, CLPTM1, TXNL4A, ETFDH, ZNF493, RRAGA, BSCL2, ACSF2, OAZ1, ITGA7, LETM1, RABGEF1, PGM1, LY6G6C, NR1H3, SPNS2, TSKU, WEE1, NPLOC4, EEF1B2, HECTD1, ABHD14B, PECR, P2RY4, CPEB4, CIDEA, CHI3L1, VDAC2, KLHDC8B, EBP, HSPA8, EFNA3, PPP1R13L, IFRD1, SPSB3, GPR157, VAT1, GADD45A, BOK, PSMD4, AGPAT2, PHB2, USP4, CRAT, MVD, EGR2, ATP5F1B, SESN2, SLC7A5, KIFC3, TM9SF3, PSMA2, HILPDA, INSIG1, NDUFS5, HADH, COPS2, SEM1, TRAPPC5, CACNB3, TMEM147, GLDC, HSPD1, MTA3, CYB5R1, COX5A, PRDM1, IDH2, DNASE1L2, CITED2, ANKH, DEDD2, CDA, HRAS, TOB1, DNAJB2, GAL, NTAN1, PITX1, ABHD6, TMEM134, IGSF3, PALMD, AADACL3, PSMD11, PLCXD1, PXMP2, ZNF410, FADS2, DPP9, DOP1B, FRMD4B, PHAF1, HIF1A, FKBP1A, NDUFS8, CPA4, LRRFIP2, ATP6V0A1, BCAT2, PPM1A, VILL, ATP5ME, TAX1BP1, ETV7, NCOA1, UBE2K, PADI4, PTPRF, RBM3, MGAT4B, PLIN5, ABHD12B, TEX264, PATJ, SMDT1, CALCOCO1, ELOVL5, ETFA, TMEM59, NENF, SELENOK, INPP4B, RBM24, DNAJB6, ARHGEF5, ELOVL3, NDUFAF2, FAXDC2, APOC1, ZNF750, GPR87, ADGRG1, LGALS3, SELENOS, UBE2H, DUSP4, GRB7, ENC1, TLCD2, CYCS, SCD, FITM2, PSMA4, HOMER2, PLEKHH1, FNDC4, HYCC1, CTTN, FAM174C, ANKDD1A, ATP5PF, DUOX1, RIOK3, CACUL1, NDUFC2, NRBF2, MNMIP1, HIP1R, GABRA4, ACSM6, ALDH9A1, DHRS3, ATP6V0A4, WIPI2, ROMO1, NDFIP2, MAST4, PDHA1, ISOC1, TMEM222, CDS1, SLC46A2, ITPKC, NAPA, NCKAP1, PADI1, LSM6, NSA2, YY1, TLCD1, GPAM, CCDC91, SSU72, XKRX, TMEM79, ACSBG1, BCKDK, PSMD3, TMEM45A, EIF3A, TMBIM6, DEFB1, CBX4, GPD1, LRG1, PMM1, RANGAP1, CLMP, PBX1, MANF, UBXN6, VAMP8, SEC14L6, HSD11B1, GGT6, FDFT1, CHMP4B, WNK2, LRP10, LAMP1, SRD5A1, TMEM40, UQCRQ, SECISBP2L, MLF2, SACK1H, HMG20B, SLC25A3, CNDP2, PPP1R14C, KLK8, ERV3-1, BCL2L1, BLVRB, PSMD7, RAB5A, CYP2R1, KAT2B, UBE2QL1, G6PD, ELOVL4, AWAT2, GRHL1, NAA20, SGK2, VDAC1, USP3, SORL1, SMIM20, HSPE1, PGP, MBOAT2, NUTF2, ATP5MF, RAB5IF, CNOT7, PEX11A, BLTP2, THRSP, TRIM29, NMRK1, SAMM50, CD24, COX14, TUFM, ADIPOR2, AKTIP, PLCD3, SMAD2, TFG, ARLN, RDH11, EBNA1BP2, APRT, TOM1, APOE, PMVK, SEPTIN11, MGLL, CPEB2, ATG2A, ATP5F1E, BDKRB2, ATP6AP2, CLN8, POLD2, FEM1B, MPZL3, TMEM9B, RORA, CDK7, TSG101, ACACB, LPIN1, GBA1, PSMA5, UBIAD1, LAMTOR3, LLGL2, PABPC1, IPPK, NDUFC1, RNASEK, NPAS2, CTNNBIP1, KCMF1, ZNF714, SHB, TMEM33, PTPRE, TMEM265, GHITM, C1orf122, TCP1, ADGRL3, PRELID3B, DDR1, CYP4F2, SLC45A4, FADS1, MUC1, GLRX2, UBB, PLIN3, ELOVL1, ASS1, ZBTB44, PCMTD1, MYL12B, RORC, IL13RA1, WWC1, NSDHL, RAB18, HTATIP2, ATP5MG, PLA2G4B, TFRC, IDI1, PTK6, SMPDL3A, UNG, FABP5, ABHD5, ARG1, TOLLIP, ABTB2, RTRAF, PLEKHG6, COMT, TZMP1, PYURF, REEP6, APTX, PNPLA8, PRXL2A, PSMB4, CCNC, PSMB1, FOXO3, ETFRF1, PCTP, SYTL1, COX6A1, ANKRD22, MAB21L4, CERS3, TMED9, TDP2, ATP2C1, EGR3, SMS, RAB1A, IRAK1, ACP5, ACAD9, COX4I1, SLC25A1, HACD2, UBQLN1, ATP6V1F, PPARA, FIS1, RETREG1, FURIN, YPEL5, HSD3B1, ATP5PB, ACO1, ATP5MC2, PLA2G4D, ATP5MC3, ZNF431, FARP2, TMEM54, HSPB8, KREMEN1, COX8A, C19orf53, GFRA1, PEX16, NOP16, ZBTB43, ACSL3, SEC14L3, GJB4, KDSR, EFCAB14, REEP3, NXPH4, MOCS1, OTUB2, RAP1A, OSTF1, PCBD1, ACOX3, FPGS, MMAB, KIAA0930, ACSL1, FXYD3, PPARG, NEBL, TSPAN33, NUDT8, PKLR, PEBP1, CCDC186, PSMB7, DHRS11, ULK1, SERINC2, HADHA, SRCIN1, COX7C, FDPS, SH3GLB1, MICAL2, SUSD4, NSG1, CYFIP2, SURF4, ECI1, AADACL4, TMEM41A, PTPA, MFSD6, SYNGR1, ACSL5, GPX4, ALDH1L1, CDH1, RNF170, BOLA3, CWH43, ADIPOR1, MVK, ADAM15, ADRM1, TMPRSS11E, SDC1, SPIRE1, UBE2B, ARHGEF35, COQ4, SLC31A2, FOSL2, RGP1, MSRB1, COX5B, SDR16C5, LPCAT3, SOX7, KRT79, SEC11A, GPT, RAI14, RANBP9, NHSL3, HSPA1B, TMEM238, UCP2, TPD52L1, SUMO1, ATP5PD, DDHD1, DUSP16, CASK, SH3BGRL2, KIAA0513, PLEKHA1, RAB27B, EMC4, SUCLG1, CERK, CLDN1, DEGS2, RND3, BCR, GALNT11, CCDC47, PER3, TEX2, EIF3H, ECHDC2, PIEZO1, SEL1L3, CMIP, TOMM6, RBM8A, HMOX1, KLK5, PLK3, THOC7, FABP7, ZNF675, TMEM41B, ACAT2, MMD, ADGRB1, VCP, CYP4F8, DDT, SEPTIN5, YOD1, HM13, PPARD, TRMT44, JMJD1C, FAM3C, CERS4, MAPK13, HACL1, CREG1, KLK14, STRAP, KLK6, COX7B, PLAAT3, ENTPD2, ZDHHC9, PLIN4, OPLAH, AGPAT3, GCNT4, MGST1, FASN, TMEM106B, SERF2, TTC39B, SLC30A1, ME1, C2CD2, BDH1, TIMP4, WASL, COPS9, DTX4, CHCHD2, MOSPD1, DGCR2, DNAJA1, MYLK, PPP1CB, DESI1, MFN1, ACSM3, MPC1, AHDC1, ABHD17B, CDYL, GPT2, CSTB, TMEM125, SQLE, NEDD8, GSK3A, CHCHD10, PFKFB3
